Paper: PMC10300350 (part 2 of 2)
Gene lists read by software from the paper's tables and supplementary files (Rummagene). Names were converted to human gene symbols, whatever the organism studied; row order is not kept.

Column: Table12.XLSX-Tissue-enriched_genes-Gene
Caption: Click here for additional data file
Genes (35): SCHIP1, GRM8, SYT7, OPCML, CNTNAP2, PCSK2, PDE1B, DCC, MYO16, KCNT1, NPAS4, LMO3, BRSK2, C1QL2, SRRM3, HTR5A, CPNE4, PRKCE, KIAA0319, RGS7, CDH8, RBFOX3, SRRM4, DPP6, PTPRN2, CRB2, GALNTL6, PCDHB10, NTNG1, SHISA7, MYT1L, SYN3, GABRB3, ANKS1B, CTNNA3

Column: Table9.XLSX-Sheet1-ProbeLassoDMR_geneSymbol
Caption: Click here for additional data file
Genes (565): BMF, HLA-DMA, COL4A1, FBXO47, COMT, NAV1, STK31, IGSF9B, SPOCD1, DES, PCDHB12, USF1, SNRNP27, VPS52, CETP, TPD52L1, C1orf74, ATF6B, GMDS, PDE4D, ZSWIM1, DNAAF5, SFTA2, PWWP2B, TAGLN2, KLF17, KCTD2, ANKRD11, GSDMA, C1QTNF8, MPIG6B, MAGI1, PPP2R2D, KIAA0319, SLC44A4, SEC14L1, FBRSL1, FSTL5, TMEM79, AP2B1, KCNK18, DAZL, SBNO2, GSDMD, SLC16A3, VPS72, NEU1, ADGRL1, RBFOX1, SLC34A3, LRFN5, PXDN, ZNF331, EN1, ARSG, LZTS1, PLCE1, KIFC1, GRTP1, AIPL1, PPP1R18, PRDM6, BRD2, RELA, TNK2, AANAT, SYNPO2, VRTN, MARVELD3, TEX44, APBB1, RHEB, UBASH3A, PNN, PROC, APLP2, QTGAL, ZBTB2, MICB, BOLL, CHD3, SLC38A10, HOXB3, SDK2, GRK2, EXPH5, RPTOR, IL22, TRIM2, LCE1C, KNDC1, IGFBP2, TREX1, TOP1MT, KCNK9, GIMAP8, CACNB1, SELENON, ONECUT2, PROZ, L3MBTL1, DLX5, HIPK1, AP2M1, RNASE1, PCID2, ASB4, PPARG, RASGRP3, TBX18, ENTPD4, TAPBP, MDM2, PLPP2, MRM3, CMPK2, MDC1, MAD1L1, NKD2, HLA-E, DHCR24, ACTN2, PTPRN2, UNC5CL, FGFR2, RASA3, APBA2, GIPR, TMPRSS6, TRIM27, PDE4B, SIRAL2, ZBTB9, ZNF33A, C10orf67, TNXB, TMC2, WRAP73, ZDHHC7, KCNJ1, KIAA1549, RHBDF2, SPRY1, HSD17B8, SP7, ACKR5, PALMD, GPX5, WDR37, GABBR1, UNK, NBEA, PCDH8, KCNA4, CSMD3, PRR4, CHST8, TNNT3, XRCC3, TSSC4, NTF3, ATXN3, TIAM2, FBXW8, ADSS1, VKORC1L1, RER1, TTYH2, FGF12, RNF185, SACK1H, CSGALNACT1, MTMR11, ZFHX3, RING1, NUMA1, RASGRF1, S100A11, PIGG, SUSD4, BMP7, SLFN12L, CYP51A1, MYH3, MUC5B, CUX2, BAG6, DOCK9, NDUFS6, UST, ADAMTS2, AZU1, CMIP, LRP5, GTSF1, PDGFC, ELF5, UQCRB, DMTN, CASZ1, REEP2, AHSG, NEK3, CNGB1, BAHCC1, TACC3, ZNF311, C11orf16, RNF144A, LTO1, WIPI2, PAPPA2, GAK, TRAK1, CBFA2T3, P2RY6, JAKMIP3, RPS6KA2, PTGER2, NOTCH4, CNDP1, PRRT1, PSMD4, COMP, B4GALNT4, IER3, COL11A2, C3, HIF1AN, IRAG1, IGFALS, CDKN1C, OR2L13, TNNT1, ILF3, MCF2L, APOE, LGALS3BP, VARS1, PRKCA, LTC4S, SCHIP1, DNAH3, DIO2, PRDM1, CCNA1, CCDC127, VPS13D, DAXX, GPC1, HLA-DOA, SH3TC1, TUBB, MYT1L, PEBP4, ALDH4A1, OSBPL5, RIOK3, CCDC9, CYTH1, PRSS16, KCNMB3, BATF, HDAC4, SFN, BCL11B, RNF220, CABP1, BMERB1, MTCL2, WT1, CEND1, ZIC4, TREML2, SLC12A4, SPHK1, ZBTB22, PEX14, PITX2, WDR90, HLA-DMB, TMEM140, TCEA3, BACH2, NXPH2, RPRM, SAMD13, DGKD, PSMB9, QTMAN, B3GAT1, IRGC, EHHADH, N4BP2L2, ASB18, DEPDC1, PRDM16, GPR85, DNPEP, MUCL3, PLD5, NR2F2, PRRC2A, CACNG4, VARS2, TMEM240, CAVIN2, DIP2C, ADPRHL1, TMEM131, TMEM109, TRIM31, MKX, TIMP2, TANC2, PLEKHM3, GGT1, DNAI2, BNIP3, ALX4, BRINP2, SORCS2, PODNL1, NXN, RPH3AL, PKLR, VSIG10L, LY6D, SEPHS1, BPTF, CRLF1, NDUFV1, PTDSS2, ADGRD1, CCDC172, RAD51B, TACC2, TAP1, HVCN1, AGPAT1, GRB10, CCRL2, PPY, HAND2, SH2B1, ASCL2, MORN1, HOPX, GEMIN6, RASGEF1A, CACNA1D, RCC2, CDH18, BAHD1, S100P, SLC9D1, IFI27L2, HSP90AA1, IGFBP3, NEFM, CMYA5, SNX8, MRGPRF, HES1, TCF19, NFKBIZ, ADCY2, CD8A, CSDE1, ZNF350, TRIM7, PRKCZ, SYT1, EGFL8, PERM1, CEP104, PCDH20, TKT, TMEM181, ABCB9, SLC9A8, CDK6, FAT1, SORL1, CHLSN, GEMIN4, ICAM2, DLGAP2, LRFN2, NRSN2, STIL, FOXK2, ZNF19, GOLGA3, SIX1, TRIB1, ACAD8, SLC39A14, S100A5, XXYLT1, NOTCH3, JDP2, RBFOX3, PPP1R1B, CAST, ITPK1, PCSK6, UBXN8, C1QTNF7, TOLLIP, USP6NL, GTSF1L, AP1S1, CCDC80, TECPR2, MAP3K6, PLEK, GABRG1, IFT140, ZFPM1, TFDP1, GNL1, VPS53, MADD, P2RX5, GRB2, MGMT, RGL2, SHISAL2B, TSPAN31, DNAJB6, DNAH17, PRR5L, HSPA1L, DENND3, CLCA2, SKAP1, F13A1, PPP1R16B, SH3BP4, AIFM3, MOG, SNED1, CDH7, SMOC2, FRMD4A, INPP5A, SNTG2, LSM2, NEDD4L, ZDHHC14, CASP8, HS3ST6, PRDM10, CSRNP1, TRIM21, TAP2, TNFRSF9, SFSWAP, BDKRB2, TCF25, GALNT2, SHANK2, ART3, EDNRB, ZC3H3, CIDEC, POU2AF1, UBE3A, NRCAM, PIWIL1, LST1, RUNX3, PRKACA, NR1H3, OTX2, PHOX2B, GDPD5, CALD1, FOXF2, NOM1, PTPRR, RAC1, GPR139, B3GNT7, LY6G5C, TMEM92, PPFIA3, MEF2C, IQCE, SH2D4B, PDLIM3, PEMT, TEC, MATN1, RABIF, HPS1, TMEM89, OR10C1, POLG2, PPP1R10, SCAND3, CRABP1, NEUROD1, SORBS2, LDHC, MOV10L1, PDE1B, TERT, TCERG1L, CCR7, HOXC13, IQSEC1, LAMC2, DAB1, SDK1, GSDME, LSM5, ESR1, TRIM26, DRAXIN, AP3B2, ATP1B2, SCFD1, GRIA4, EHMT2, GABRA1, ENGASE, ETFBKMT, DDR1, TLL1, SYNGAP1, ZFHX4, ARHGAP24, TRAPPC9, BEND7, TPCN2, OBSCN, NSD2, KRAS, ARHGEF10, NRBP2, RNF44, KCNQ1, CCDC88B, PEX19, SLC35C1, LMO3, VWA7, ERGIC1, CLDN18, PPT2, ATAT1, AGAP1, UTS2R, MRPL22, GRM8, ACTRT2, SCNN1A, AHNAK, LRP1, DIS3L, MARCKS, TRIM39, FARP1

Column: Table8.XLSX-Sheet1-ProbeLassoDMR_geneSymbol
Caption: Click here for additional data file
Genes (1726): DPF3, RHOBTB2, ZDHHC7, BRD2, PROM2, CFAP46, SGK2, LY6D, MOG, INPP5A, PLRG1, SPRY1, UVSSA, EPDR1, CDX2, SULF1, TRIM10, CCND1, C1QTNF8, LIN28A, MSLN, TRAPPC12, CCNDBP1, APOE, UNC13D, SNX29, MTRF1, PIK3R1, VPS72, FBXO47, NSD2, GSE1, IGHMBP2, MYH10, C10orf71, BCO2, SSU72, LYPD1, S100P, ICAM2, GLI2, LCK, TOMM40L, MECOM, IL3, ERCC5, TFDP1, RIN2, EDNRA, C11orf24, DEAF1, PLPP2, MAG, NEU1, GATA6, TRPV3, SNRNP27, LZTS1, DPYSL4, SLC12A4, LOXHD1, PIDD1, MYH6, NINJ2, EXPH5, TOP1MT, FRAS1, NDNF, ZFYVE1, TMEM201, PLD5, MEF2C, MTMR11, ARSG, DRC3, MAN2B1, ANKRD35, TSNARE1, CBLN2, LRRC32, RTBDN, GTF2H4, PRDM10, GPRC5A, COL26A1, MKNK2, BLCAP, PHOX2B, TRIM7, TSPAN18, SCNN1A, GLT1D1, ZEB2, SLC43A3, CCNF, PSCA, CCDC172, CNPY1, BAIAP3, PIWIL1, C1RL, COL22A1, C3, NDUFC1, CYFIP1, ASPSCR1, HPSE2, KLK12, CCDC57, PGP, ADSS1, MFAP3L, CHRNB1, DDAH1, TRRAP, ALX4, ARHGAP35, SUN1, LIMA1, S100A16, BEND7, NEUROD2, ADARB2, MXD4, TNFRSF9, IQSEC1, HPCAL1, NELL1, LNX1, CHAC1, DPAGT1, ORMDL3, NET1, GATA3, NMU, PTPRN2, PPP2R2C, OTULIN, MSRA, BORCS6, RNF39, MCF2L, TCF25, ZMIZ1, EXOC2, GPC1, RFX4, ARLN, HLA-DQB2, RHEB, PPIL4, DES, TREML1, WNT5B, GTSF1, NOC4L, TRIM27, IFI6, RXRB, EHHADH, UBE3A, WRAP73, TMEM92, PCGF3, KSR1, CCND2, RAD54L, ACOT7, ALPK3, SLC39A14, LGALS3BP, GET4, ACBD4, ILF3, EYA4, ZBTB22, CYP1A1, PTPRR, LRRC23, MAS1L, BRINP2, TPO, CLPTM1L, RAD51B, HAPLN2, EGFL8, LPGAT1, VMP1, ZFYVE28, MYORG, ANKS3, ARL5C, TJAP1, HLA-F, TRIM71, ANAPC7, CNGA3, TBXA2R, LY6G5C, RHCG, OPTN, WFDC5, CMTR2, IRGC, SPINT1, S100A5, ZNF556, MRGPRF, NOBOX, OGFOD3, IGSF9B, TNFRSF21, OLIG3, AP2M1, CTNND2, HOXD8, LRPAP1, ATP10A, PDIA4, RNPEPL1, LTC4S, ACKR5, SLC38A10, TRIM62, ITGB2, PRTN3, BOLL, HAGH, OR2H1, SKIDA1, KIF25, HGS, KLHL42, TANC2, SPATS1, CRABP1, SNAI2, ASPG, SPTBN2, CHST4, GABRG1, RNASE7, FABP6, ZSCAN18, SIM2, BAHCC1, PSD3, MARVELD2, MAPK7, GPBAR1, TNNT3, DUS1L, NDRG4, ALDH1A2, ECSCR, REEP2, PDGFA, BIN2, GFRA2, ZDHHC24, COL18A1, MAST4, SPOCK1, MORN1, NECAB1, PC, WDR27, HSPG2, GGT1, PREX2, CLIP2, DLX5, SLC6A13, ARID5B, ZNF544, SIAH3, NPC1L1, TIMP2, LRP5, GRTP1, MAGI2, TNNT1, ADCYAP1, NKAPL, MGST2, SPG7, QKI, WAC, SNX32, CACNG4, PARVG, HSD17B8, TBCD, CARD14, DDAH2, FLI1, ZCCHC14, FRMD4A, JCAD, DOK7, TRIM2, TFAP2A, KLC1, TRIM56, ASCL2, GALNT9, KCNIP3, RPS6KA4, UGP2, NDUFV1, HECW1, PEX14, FGFR4, CSMD2, HOPX, TBX21, TGFB3, ZFHX4, CLDN18, BPHL, COL4A2, SPR, PLCH1, RNF144A, PACS2, BAG6, STOX2, SLC35C1, FOXN1, TM4SF18, CDK15, RABIF, GRB7, ZNF350, IQCF5, ZIC4, SIRPB2, MB, PPT2, WWP2, SH3TC1, RER1, ATP11A, GRIN2B, DNAH9, NCBP3, BPTF, CCHCR1, PPP1R1B, CHLSN, CACNA1G, PGAP2, TBX10, GLCCI1, ADI1, MEOX2, EVI5, PLEKHG6, QTMAN, WNT10B, IGSF8, AHRR, SLC17A8, SUSD4, IGSF21, ADAMTS16, PAX9, DMPK, PDE1A, ST14, ZNF649, KNDC1, PRSS36, MAP3K8, OSBPL3, TNS2, LST1, H1-3, CNKSR3, PITX2, DNAH10, KCNMB2, RCC2, DYRK1B, BANP, MEAF6, FRA10AC1, ST3GAL1, DHX16, CX3CL1, ABLIM1, TULP3, ZNF512, ZSWIM4, DLC1, RDH11, HFM1, RPP30, PRDM2, UTS2R, PSORS1C1, NAA60, TUBB, BPNT1, GALNT16, SNED1, PRSS22, TNIK, TRIM5, PLEC, TAP1, HTR5A, C6orf47, CMTM1, BTBD17, RPTOR, ATP6V1C2, PPP2R5C, TECPR2, CACNA2D4, METTL16, SERPINB6, DNAH17, FSTL5, PLXNA4, PPFIBP2, KIF26B, MASP2, ZFAND2A, TEX26, MS4A3, ENTPD4, WDR47, RAET1L, SLC6A1, TENM4, FAAP100, PDGFC, SPECC1, SART1, MTCL2, RNF135, STAT2, TOP3B, AHNAK, PSMB9, HYI, PARP10, SLX4, RBM44, LARP6, TMEM174, C1QTNF1, ARHGEF10, DNAH3, PKP3, CHID1, E2F7, SFN, KDM2B, GALNT2, BLOC1S2, SAMD4A, CEP70, SEC14L1, CALB1, BMF, TIAM2, SLC6A3, ABLIM3, TCF7, DLX1, CREBBP, ZNF311, CDH17, TTC5, TOLLIP, OTX1, PLXNB1, TCIRG1, CSRNP1, PHRF1, CD8A, CCDC127, MAEA, DENND3, C22orf15, TNRC6C, TOX2, FBRSL1, NOS1, SRCIN1, PPP2R3A, PRKCA, SCFD1, ZNF264, NEFL, UBE3C, ABR, RING1, TCHP, TMEM181, TLE2, OR13A1, TNNT2, HLA-DMA, ADAT1, BRINP3, CACNA1H, PROC, PLA2G2E, SPHK1, CNDP1, DCUN1D2, COL23A1, MMEL1, FAM50B, HOOK3, BST1, ARHGAP24, TLL1, IFI27L2, WDR46, CAPN10, PEMT, ASPA, PRKCZ, CBFA2T3, XXYLT1, CYB5R3, EGFLAM, BSX, OBSCN, NDUFS2, PRR4, HSF1, LENG8, CBX1, SEMA3C, RNASE1, LAMB1, GRIN2A, MYOCD, OR6X1, CTRB2, RALGPS2, ITPRIP, SMAD3, ABCC3, GNB4, ERI3, RASSF1, KLHL31, GABRA2, TPD52L1, GUCA2B, PXDNL, SLC22A2, SORCS2, CFAP91, KCNG4, SSH1, GPRC5C, MYL2, SNTB2, CDH13, HOXA13, PIP4P2, PPFIA2, KLHL38, MCCD1, NEFM, CATSPERQ, COL9A1, EEF1AKMT1, NAV1, FLYWCH1, PRPH, PRM1, CD22, CHFR, NEDD9, PPP2CA, CSRP1, TK1, NEDD4L, ZC3H12D, COMMD1, ELF3, ADAMTS2, IFITM1, EEF1D, COX6B1, GNL1, GEMIN6, BCL9L, BATF, DOCK5, P2RY6, SP9, PROSER2, VPS41, RPS6KA2, AMPH, RIOK3, RPH3A, CH25H, AFF3, ING5, SUOX, WDR37, TUBGCP2, LMF1, RBFOX3, RASA3, DNAAF5, RAD52, ZNF19, GLI3, GRK4, GABRA1, CTTN, TFAP2B, CABP1, FRMD1, NBR1, PLXND1, KLHL7, PWWP2B, DNAJC15, BPIFA2, RGS12, PPP2R2D, AGO2, CALCR, REG1A, FAXC, B4GALNT4, TMEM125, ADCY9, BRICD5, LHX8, TTLL10, TMPRSS9, SLC45A1, APC2, RASAL3, TMED9, HLA-DMB, TTLL8, MYLK2, B3GNT7, MCHR2, RBP7, PCSK6, RFESD, TMEM109, DNHD1, PRKDC, ERMAP, KIRREL3, RAD51AP2, S100A11, STC2, DLL4, ACTRT2, MAP2K5, USP36, VTCN1, CLXN, HOXC4, FCSK, NCOR2, CEP41, CMPK2, MAL2, OSBPL5, SPATC1L, GCNT2, FAT1, SPATS2L, PROX1, PASK, DNPEP, ITGB4, CCKBR, GIMAP8, CUTA, SH3BP5, RAP1GAP, BMERB1, CAMKK2, TNFRSF1A, PKNOX2, NAXD, CYRIA, HSPA1B, RTN2, NFASC, TTYH2, RASGRP3, CIMAP1D, ALX1, ABHD16A, NGEF, WT1, MYOM2, SSTR3, CBX2, MARVELD3, TSPAN9, PLEK, SNX33, RABGGTA, KLHDC4, DUSP22, TELO2, SFR1, SH3PXD2B, DEPDC1, PAIP1, GLIPR1L2, KCNC4, PRDM1, ACE, CASR, TSHR, WFIKKN2, EIPR1, FLRT2, TACC2, KIFC3, SOX21, CASKIN2, EHD4, CRISPLD2, SYNJ2, CACNA2D2, RASGRF1, FSCN1, PPP1R10, FXYD4, CYTH1, SLC6A19, ACTG1, SPEN, RGL2, FAM20C, C17orf58, GP9, COL16A1, COLEC11, ISM1, KCTD2, SDK2, ANKLE2, AGAP3, GLIS2, MAZ, TRIML1, POU2AF1, SLC9D1, OTX2, HOXA2, SP1, NADK, ADORA1, CDH18, SYT1, IL17D, RPH3AL, CRMP1, NDUFS5, CCR7, C6orf136, UNC5D, ATF6B, UQCC6, TMEM89, IFI30, CACNA1D, GOLT1A, MUC21, ACP5, TAL1, GPX5, MRPS18B, CMIP, ADGRL1, IL17B, MLXIP, RAPSN, ART3, PSMG3, CPNE2, PRKACA, SMOC2, FZR1, DDN, CALCOCO1, KCNS3, ALG1, B4GALNT2, C1orf226, RNF220, TRAF3, TRMT44, GPR4, LYVE1, PKLR, SIM1, CSGALNACT1, THBS2, DOCK9, FOXN3, LFNG, KCNK18, CHMP6, MATN1, DYNC2I1, NR5A2, CHIT1, DMTN, TSPAN31, ELAVL3, TNK2, GTPBP4, ZNF837, WIPI2, TP53INP1, ZNF2, RBM47, APBA2, NCMAP, RPP21, IFI27, FES, UFC1, PDGFRL, COMT, GNAS, UBXN11, INAVA, SLC2A12, RNF185, SELENON, PRSS16, SOCS1, GPR132, ADCY2, IRF6, DST, ZSCAN31, GABBR1, ADGRA1, CCDC152, CELF2, PKN1, GTSF1L, SEMA3B, COBL, NDUFS4, PFKP, MDC1, MAPK8IP3, SH3RF3, PRRC2A, AP3B2, PALMD, MPPED1, ACTR1B, FXYD3, ATG2B, CAMK2A, ACTL8, SLC1A4, GFOD2, PRDM16, CEP104, ESRRG, OR10C1, KDM2A, GPR139, IFIT2, GJB5, ADAM18, PCDHB12, TMEM175, PSMA1, RADIL, UQCC1, CA7, FN3KRP, CSMD1, AP2B1, ATP4B, LAMC2, CPZ, FLOT1, LRRK1, FGFRL1, C6orf118, PPP1R18, FNDC3B, MRC2, IRAG1, MPO, TBX5, GRIK2, PLEKHM3, ZBTB47, MT1B, TSSC4, MGAT5B, HMSD, GRIN2C, NXPH2, HDAC4, PPFIA3, BEST1, SNTG2, ZNF226, MYO5A, UNC5C, EHMT2, NGF, KRT80, FUCA1, HOXB2, RARA, AFF1, HNRNPUL1, IGFBP3, ONECUT2, GRB10, PKHD1, ZFHX3, NCOA4, RDH13, CREB3L2, DIAPH3, HSD11B1, SLA2, ALDH4A1, AK2, FARP1, FGFR2, ZFYVE21, SLC6A5, MADD, OTP, PLA2G7, SUSD2, BNC1, SH3BP4, JARID2, TSBP1, ACIN1, SLC1A5, EBF3, PDE4B, QTGAL, EN1, SRCAP, ANO1, CPED1, ZNF416, PDE3A, SRD5A1, INPP4A, MEGF6, NOVA1, D2HGDH, CPAMD8, ANKRD23, FBXL19, DIP2C, PLEKHG4B, LPL, NEUROD6, PCDH20, IL6, LGR6, KRT36, NELFE, CCDC80, LSMEM1, RNASEH2A, ZSCAN23, CDC42EP2, PAX6, SALL1, FOXK1, LRRC56, STING1, SETBP1, CCDC88B, GIPR, POMC, WDR90, NKX3-2, KLHL2, ZNF574, DHCR24, LATS2, CCN6, CIDEC, PSMB8, RIPK4, GRB2, CYB561, ARB2A, MTA1, RBP4, VANGL2, ASCL1, TAGLN3, BRF2, MAGI1, VARS1, USF1, MPIG6B, CNGB1, SOX18, NRG1, CAST, TRIM40, EPOP, IQCE, PGAM2, CHAT, EPHX1, METRNL, RND1, DUSP14, ZC3H3, ZNF697, PTPN5, PNISR, PERM1, IRF7, CARD11, AGAP1, NODAL, LPCAT1, S1PR1, MTNR1A, P2RX4, HLA-DPA1, ERICH1, MKKS, CC2D2A, TNPO2, SFTA2, BDNF, XRCC3, NUPR1, KSR2, DRAXIN, SIX1, LTBP2, INMT, NUP210, SPATA16, VSIG2, MAD1L1, PPY, ACAD8, FAM111A, ZNF629, VEPH1, GBP4, L3MBTL4, TMEM184A, SPEG, ZAP70, KCNQ1, PLCE1, IFT46, KRT222, FGF1, RASAL1, GPAT4, NUBP1, MX1, STK31, SDHB, CLDN10, NOD1, MICB, MLYCD, CDH26, ISLR, CA5A, MKX, SYNPO2, ANKRD6, NR4A2, GSTK1, RNF8, CALD1, FGF12, ANKH, PSMD6, SLC44A4, KLK1, PXDN, KIAA1549, HES1, MBP, C1orf198, NPAS3, APOLD1, WLS, C11orf65, CADPS2, TPCN2, ATG4B, FREM2, BIK, F13A1, GRHL2, RHBDF2, SLC6A4, BRSK2, POU6F1, SCN3B, KCNJ4, PHF1, KLK7, MDFI, SCLY, COL4A1, CIMAP1A, CUX1, CCDC9, SHISAL2B, TINF2, ERICH3, CCDC107, TMCO5A, FBXO16, IRF5, EFNA1, NTM, TRIO, NOM1, BFSP2, AKT1, TCF19, RBM8A, UST, ACSF3, TLCD3B, PPARG, RNF213, TTR, TMEM132D, NR1H2, ALPL, ACAD10, ANKRD55, AMZ1, RIMBP2, ELF5, HIPK1, ZBTB9, GRIA4, ERLIN2, HSD3B7, GRM6, COMMD9, IPO4, SMUG1, TBX18, PEX19, HSPB6, SH2B1, ULK1, PUS1, GRK1, FBXO5, LMO3, PIGV, TENT4A, ZNF331, DCC, FAM177A1, TSKU, ROBO4, PPP1R13B, SRGAP3, AGPAT3, CDC42BPB, CDH7, TAP2, GEMIN4, HMGB1, STIL, TERT, PRLH, PER1, TRIM26, DRD2, PFKL, ST18, MSX1, MYL12B, SOCS2, BAHD1, KCNK7, CDK6, HPS1, NOTCH4, BAIAP2, CUX2, ATP5MC2, TRAPPC9, ZC3H13, PDLIM3, PNOC, MC1R, NLRP12, PDE1B, UBE2O, FREY1, LASP1, SORBS2, VPS52, FCN3, OLFM3, EPHA6, PTF1A, CD7, TAPBP, TMEM79, AKR1D1, TSPO2, TRIM31, FLT4, SLC29A2, PON3, SFRP2, LRFN5, MMP15, VGLL4, MUCL3, GAK, WIZ, FBXO21, MKLN1, KCNIP2, B2M, PABPC4L, GALNTL5, BRD4, MEIS1, PRKAR1B, TAF1A, TLN2, CD28, MITF, VWA7, JRK, HS3ST6, SMURF1, CAMK1D, NR2F2, CASZ1, IGF2R, BDH1, PIEZO1, SKIC2, NNT, RORA, SLC23A1, LMTK1, DYNC1H1, MGRN1, HGFAC, RNF150, PLEKHG5, POLR1A, DDIT4, CABP2, IL40, MYOM3, SMAD1, ZBTB12, DET1, PPP1R7, LHPP, RPRM, CACNB2, CAND2, SHC3, PITPNM1, ABLIM2, BCAN, FOLR1, CREB3L3, BACH2, ERGIC1, CLK1, OSCAR, TMEM240, MXRA8, STK32C, CTBP1, NRDE2, SYT17, KCNQ3, UNC5CL, FAM107B, LDLRAP1, STX2, FAM53B, PFKFB3, RUNX3, GRHL3, SP7, EMC8, KCNN1, MLNR, THSD7B, GPR85, REC8, ZC3H11A, ZNF572, SYNGAP1, SLC12A5, TNFSF11, CREM, HTR2A, MEIS2, PKD1, KCNJ1, MANEAL, TAS1R3, PSD2, BMP1, ALKBH8, BMP4, ABAT, ZNF578, SLC41A3, HOXC13, NCAM1, GFI1, AIFM3, TP53AIP1, ZNF33A, EXD2, CEP72, ADAMTS17, ABCB9, GOLGA3, RGR, USP7, IBSP, COL1A2, ZMYND8, NBEA, SH2D4B, EPHB3, UBD, PLAGL1, ARHGEF4, OTOS, CANT1, DIRAS3, HLTF, DOC2B, ELFN1, PYGO1, NELL2, AIPL1, CYBA, PCMTD2, DSCAML1, HVCN1, MACROD1, TCF12, CACNA1C, PNPLA1, PRRT1, MAPK10, USP46, CA6, SLC22A23, PEX10, TAFA5, VARS2, ZG16B, KRAS, ITPK1, RELA, HOXB3, PDE4D, MPP3, PRDM6, ACTA2, HLA-DRA, ORAI2, PARVB, TTLL6, TUBGCP5, ASXL3, FOXE3, TNXB, TLL2, B3GAT1, CEP170B, ACYP1, CHD3, ANK1, SERTAD2, NEK3, DMKN, MINK1, ACOX2, ZNF155, NKD2, GRM2, RHPN1, SLCO5A1, CCDC73, PSMB2, PIP5K1C, CARD19, GPR20, SLC6A12, ACOX3, DNAJB6, FOXF2, DLGAP2, MED4, GSDME, ZBTB2, PRM3, SLC39A13, KLK11, ITIH1, ABCB1, RUNDC3A, KCNIP4, FER1L5, CLRN2, ARPP21, LPCAT2, SPATA20, DNAJC18, ZNF778, MOV10L1, ANK2, SLC25A22, PDE7A, SLC7A5, HLA-E, ST7, LRP1, PACS1, ADTRP, POLG2, METTL22, SCAND3, EIF3B, DDC, HAND2, COPZ1, EIF3F, GJB6, CABLES1, ACTN2, PLIN4, AXIN1, B3GALT4, FRMD8, TRAK1, ZNF738, ASIP, MYT1L, PEBP4, ZFPM1, ACTC1, ITGAE, SKI, JAKMIP3, CARHSP1, ADORA2A, NACC1, CSDE1, DPYSL3, TRPC7, FGF5, SPRR1A, ADAMTS14, TGIF1, PNPLA8, SCHIP1, GFRA1, TYMP, RNH1, FOXK2, CSF2, SAMD13, ADAP1, RUVBL1, FAM193A, C1orf74, CCRL2, PRR5L, TRIM39, ETFBKMT, BMI1, JDP2, INO80B, RGS6, CD81, ZNF181, GAL3ST2, SDK1, S100A8, TAOK3, WSCD1, TMEM51, C1orf94, XIRP1, CHST15, ASB4, CTPS1, WASF2, CLYBL, AHSG, TNP1, FZD4, HSPA2, NRBP2, NXN, SLC12A6, CDKAL1, CMYA5, IL15RA, APLP2, TRIM21, MRM3, SOX5, SIRT5, CDH5, SHANK2, TMEM131, NDUFS6, KRTAP21-1, VRTN, OR12D3, ZIC2, NDUFAF8, DVL1, MYH3, KANSL1L, H1-1, CRLF1, BCL7A, AKAP12, PPIC, BHLHE40, TENT5B, SPRED2, SLC12A7, LSM2, LTO1, NTF3, MYO16, TSPAN17, POLR2A, CLIC1, P3H2, DDR1, OCIAD1, VAX1, KIFC1, HNF4A, SLC16A3, ETV1, TRIM15, VPS53, GFPT2, KIAA1217, AZU1, BMP7, EDNRB, GLIS1, DAXX, WNT2, SEZ6L2, MGMT, RASA1, DCN, NEO1, RBM23, GPX6, MSANTD4, GAS7, CRYL1, VSX1, TCERG1L, ATP1B2, KIAA0319, CYB5R2, SBNO2, BCL11B, CSMD3, S100A4, NEUROD1, CCDC184, SFRP1, JHY, SACK1H, PSMD4, ITIH5, TFPI2, MRGPRE, ANKRD11, PTP4A3, TEX44, REL, PIK3R6, WBP1L, OPCML, FBXW8, LSM5, NDST1, DAZL, SNX8, MRPL4, ARHGDIB, STAT4, HHIPL1, SLITRK3, ARHGAP18, LRRC4B, FCRL5, IGFBP2, ASB18, ADGRD1, C2, FAAH, INSC, CLDN14, SEPHS1, COPS4, PGBD5, ERLIN1, KIF2B, PROZ, HEYL, AJAP1, BMP8A, SLC3A2, VSTM1, SLC45A3, MARCKS, UBQLN1, SNAP47, ESR1, SERPINB5, UBXN8, GRID1, KCNK9, NEURL4, C1QTNF7, STARD13, MTUS2, GRM8, MCPH1, UNK, SORBS3, PNPO, ZIC5, DGKD, DNAH12, NT5C3A, TRPM1, RNF44, DCBLD1, RAB11FIP3, AP2A2, OR2L13, GAREM1, AGPAT1, DLG2, SLC39A7, ATAT1, CXCR5, NOTCH3, TECPR1, COL11A1, CALML6, GATA4, LRATD2, LGALS1, HOXA1, AHCYL2, TP73, BTNL2, TEAD4, CHST8, TMC2, RASGEF1A, HS3ST2, HRNR, AP1M2, HLA-DOA, IFT140, TNS3, XKR6, NRSN2, UBASH3A, UNC93A, NTNG1, STK24, ALPP, SORL1, ACAP3, COL11A2, PCDH8
